Gene lists read by software from the paper's tables and supplementary files (Rummagene). Names were converted to human gene symbols, whatever the organism studied; row order is not kept.

Genes (32): ATR, ATRX, CD1A, DMC1, EXO1, MLH1, MLH3, MND1, MRE11, MSH2, MSH4, MSH5, MSH6, MUS81, PMS1, PSMC3IP, RAD1, RAD17, RAD50, RAD51, RAD52, REC8, SMC1A, SMC2, SMC3, SMC4, SMC5, SMC6, SPO11, TOP1, TOP2A, TOP3A
Column: evr089.nxml--Gene
Caption: AMF sequences identified in this study and their relative accession numbers are shown in **table 1**  List of 51 AMF Genes Directly or Indirectly Involved in the Process of MeiosisOrganismDMC1aDNL4EXO1HOP2aHRR25HTA1HTA2MEC1MLH1MLH3MND1aMRE11MSC1MSC7MSH2MSH4MSH5bMSH6MUS81NAM8/MRE2PDS5PMS1RAD1RAD17Rad2Rad21RAD23RAD50RAD51RAD52RAD54bREC8RFA1RFA2SCC3SGS1SLX1SMC1SMC2SMC3SMC4SMC5SMC6SPO11SRS2aTOP1TOP2TOP3YKU70YKU80Zip4/Spo22

Paper: PMC3184777
